Paper: PMC12348850
Gene lists read by software from the paper's tables and supplementary files (Rummagene). Names were converted to human gene symbols, whatever the organism studied; row order is not kept.

Column: materials-18-03717.nxml-Table_2-Gene
Genes (4): ALPL, CEMP1, COL1A1, RUNX2
